Paper: PMC8040736
Source: Rummagene, which extracts columns of genes from supplementary tables. Genes are given as human symbols even where the study used another organism, and not in the table's order.

Column: supp_mcs.a006007_Supplemental_Table_S2.xlsx-Hybrid-gene; supp_mcs.a006007_Supplemental_Table_S2.xlsx-Hybrid-gene_1; supp_mcs.a006007_Supplemental_Table_S2.xlsx-Hybrid-gene_2; supp_mcs.a006007_Supplemental_Table_S2.xlsx-Hybrid-gene_3; supp_mcs.a006007_Supplemental_Table_S2.xlsx-Hybrid-gene_4; and 2 more
Caption: Supplemental Material
Genes (70): CD79A, GATA2, SH2B3, IKZF1, CREBBP, PTPN11, CD79B, JAK1, ABL1, HRAS, SF3A1, KMT2A, RARA, BRAF, PDGFRB, NF1, U2AF2, FGFR1, ZRSR2, MPL, JAK2, STAT3, PHF6, ATM, DNMT3A, CBL, CDKN2A, TET2, MTHFD1, MTHFR, MYC, BCL6, NRAS, NOTCH1, RUNX1, TYMS, IDH1, BCOR, ALK, BTK, CSF3R, CDKN2B, MAP2K1, ETV6, ASXL1, CDK6, JAK3, NPM1, EZH2, IDH2, SF3B1, KIT, TP53, PDGFRA, U2AF1, FLT3, KRAS, SRSF2, ATRX, CARD11, GATA1, RB1, CEBPA, MYD88, SF1, IL7R, CALR, SETBP1, WT1, NOTCH2

Column: supp_mcs.a006007_Supplemental_Table_S2.xlsx-Amplicon_genes-amplicon
Caption: Supplemental Material
Genes (21): JAK2, CALR, ERBB2, KIT, WT1, MET, GATA1, EGFR, IDH2, HRAS, MYD88, TP53, BRAF, PDGFRA, IDH1, PIK3CA, MPL, KRAS, NRAS, NPM1, FLT3

Column: MCS006007Olt.nxml--Gene
Caption: list of genes harboring variations in the context of clinical setting and pathology data, **Table 2**  Information on gene variants observed during the patient's disease courseIDH1FLT3BCORDNMT3AGATA2KRASSF1
Genes (7): BCOR, GATA2, FLT3, SF1, DNMT3A, KRAS, IDH1
